Source: Rummagene, which extracts columns of genes from supplementary tables. Genes are given as human symbols even where the study used another organism, and not in the table's order.

Genes (44): ABCC4, ABHD14A, ABHD14B, AKAP8L, ALDOA, AMER3, ATP13A2, AXL, CACNA1G, COL1A1, CPEB1, CSNK1D, EDARADD, EIF1, ELOVL2, FHL2, GIT1, GLRA1, GPR78, GRIN2C, GUSB, HNRNPUL1, HOXC4, IRX5, LAG3, MLXIPL, NENF, NFIA, OTUD7A, PI4KB, PRLHR, PRRT4, PTGDS, PXN, RCSD1, SLC12A5, SLC25A22, SOX1, SST, TFAP2B, VARS2, ZAR1, ZEB2, ZYG11A
Column: aging-07-0097.nxml--Gene_Name
Caption: a short list of genomic regions whose methylation levels vary according to age in D**1**  Candidate age-associated genomic regionsABCC4ABHD14AABHD14BAKAP8LALDOAAMER3ATP13A2AXLCACNA1GCOL1A1CPEB1CSNK1DEDARADDEIF1ELOVL2FHL2GIT1GLRA1GPR78GRIN2CGUSBHNRNPUL1HOXC4IRX5LAG3MLXIPLNENFNFIAOTUD7API4KBPRLHRPRRT4PTGDSPXNRCSD1SLC12A5SLC25A22SOX1SSTTFAP2BVARS2ZAR1ZEB2ZYG11A

Paper: PMC4359692
